Source: Rummagene, which extracts columns of genes from supplementary tables. Genes are given as human symbols even where the study used another organism, and not in the table's order.

Genes (1824): A4GALT AACS AADAT AAMP AARS1 ABAT ABCA1 ABCA2 ABCA7 ABCC10 ABHD16B ABHD8 ABL1 ABRAXAS2 ACACA ACAD10 ACADVL ACAP1 ACBD4 ACO1 ACOT7 ACOXL ACSS3 ACTB ACTG2 ACVR1B ADAM15 ADAM22 ADAM9 ADAMTS9 ADAT1 ADAT3 ADCY6 ADCY9 ADH5 ADNP ADRM1 ADSS1 AFG3L2 AFTPH AGAP5 AGO4 AHCYL1 AHDC1 AHNAK AIFM3 AIG1 AIRIM AJM1 AJUBA AK4 AKAP11 AKAP12 AKAP5 AKAP7 AKAP8 AKAP8L AKAP9 AKIP1 AKT1 AKT3 ALDH16A1 ALG2 ALKBH5 ALMS1 ANAPC15 ANK2 ANKFY1 ANKRD26 ANKRD28 ANKRD36 ANKRD36B ANKRD39 ANKRD46 ANKRD6 ANKRD9 ANKS6 ANO8 ANP32A ANXA2 AOPEP AP1G1 AP1S1 AP1S3 AP2S1 AP3D1 AP5M1 APBA2 APCDD1 APLP1 APLP2 ARAP1 ARF1 ARF3 ARFRP1 ARHGAP22 ARHGAP35 ARHGAP39 ARHGAP42 ARHGEF10 ARHGEF4 ARHGEF40 ARID1A ARID3B ARL3 ARL4C ARMC1 ARMC7 ARPC2 ARPC5L ARSB ASAP3 ASB1 ASB6 ASGR1 ASPSCR1 ASS1 ASXL1 ATAD1 ATAD2B ATF7IP ATP1A2 ATP2B1 ATP5F1D ATP5MC1 ATP5PD ATP6V0B ATP6V0D1 ATP6V1B2 ATP6V1F ATP8B2 ATRIP ATXN1L ATXN2L ATXN7 ATXN7L3 AUNIP AURKB AXIN2 B3GALT1 B3GNT7 B4GALNT3 B4GALT2 B4GALT4 BABAM1 BAD BAG3 BAG5 BARHL1 BBC3 BBS12 BBS5 BCAR3 BCAS4 BCDIN3D BCL2L11 BCL2L2 BCL2L2-PABPN1 BCL7C BCL9L BCR BIK BIN1 BLCAP BLOC1S1 BLVRB BMF BMP7 BNIP3L BOC BPHL BRAP BRAT1 BRD4 BRMS1 BSCL2 BSDC1 BTAF1 BTBD2 BTG1 BTG2 BUB1B C13orf42 C14orf93 C18orf32 C19orf47 C19orf53 C1QTNF4 C1QTNF6 C1orf216 C1orf226 C1orf35 C20orf96 C22orf23 C2orf81 C3 C3orf18 C3orf52 C6orf132 C8orf82 CA4 CABLES2 CACNA1H CACNA2D2 CACNB3 CACNG7 CADPS CALU CAMK2N2 CAMKK2 CAMSAP3 CAND1 CANX CARD8 CARHSP1 CBX3 CBX5 CC2D1A CC2D2A CCDC106 CCDC112 CCDC127 CCDC136 CCDC14 CCDC148 CCDC167 CCDC177 CCDC24 CCDC25 CCDC28A CCDC28B CCDC34 CCDC51 CCDC59 CCDC71 CCDC74B CCDC77 CCDC85C CCM2L CCND2 CCNG2 CCNI CCNJL CCNL1 CCT7 CCZ1 CD200 CD2BP2 CD52 CD63 CD9 CDC16 CDC34 CDC7 CDCA8 CDH24 CDH3 CDK14 CDK2 CDK2AP1 CDK5RAP3 CDKAL1 CDKN1C CDR2L CEBPZ CECR2 CELF1 CELSR1 CEMIP2 CENPK CENPV CEP112 CEP135 CEP170B CEP70 CEP85 CERCAM CFAP300 CFDP1 CGNL1 CGRRF1 CHAF1A CHD1 CHD3 CHD4 CHD6 CHD7 CHD8 CHLSN CHMP1B CHST12 CHST6 CIC CILK1 CIRBP CITED2 CKB CKS1B CKS2 CLASP1 CLCN2 CLCN6 CLDN10 CLDN12 CLDN6 CLIC4 CLINT1 CLK3 CLK4 CLN8 CLP1 CLPSL2 CLSPN CLUH CMTM5 CMTR1 CNIH2 CNNM3 CNNM4 CNOT10 CNTFR CNTN2 CNTNAP1 COA4 COA8 COBL COG4 COL16A1 COL18A1 COL1A1 COL2A1 COL5A1 COMMD4 COMMD9 COMTD1 COPA COPZ1 COX19 COX6C COX8A CPD CPT2 CRABP2 CRACD CRAT CRB2 CREB3 CRKL CRY2 CSAD CSKMT CSNK1E CSTF2T CSTF3 CSTPP1 CTBP2 CTBS CTCF CTDSP1 CTNNA1 CTNNBL1 CTNND1 CUEDC1 CUEDC2 CWC22 CXCL12 CXXC5 CYB561D2 CYB5A CYB5D1 CYB5R3 CYBA CYCS CYP27C1 CYTH2 CZIB D2HGDH DAB2IP DAZAP1 DBN1 DBX1 DCAF8 DCLK1 DCTN1 DCTN2 DCTN3 DCTN4 DCTPP1 DCXR DDA1 DDIT3 DDT DDTL DDX19A DDX19B DDX23 DEAF1 DEDD2 DELE1 DENND2B DENND6A DERL3 DFFA DGKH DGUOK DHRS3 DIAPH3 DLG4 DMBX1 DMKN DMXL1 DNAAF2 DNAAF3 DNAJC5 DNAJC6 DNM1L DNMT3A DNTTIP2 DOCK4 DOLK DPCD DPH1 DPH2 DPM1 DPM2 DPM3 DPPA4 DPYSL4 DPYSL5 DRC10 DRD4 DRG1 DSE DTYMK DUS1L DUSP11 DUSP14 DUSP4 DUSP6 DVL2 DYDC2 DYM E2F2 E2F3 E2F4 ECE2 ECI2 ECPAS EDF1 EEF1D EEF1G EEIG1 EFNA2 EFS EGLN1 EIF3I EIF4B EIF4E EIF4G1 EIF5A ELAC2 ELAVL2 ELF2 ELK4 ELMOD3 EML2 EMP3 ENDOV ENHO ENSA EP300 EPB41L1 EPHA2 EPHB3 EPHB4 EPN1 EPS8L2 ERBB2 ERBB3 ERCC3 ERF ERG28 ERGIC2 ERH ERI3 ESCO2 ESPL1 ESRRA ETF1 ETFA ETFB ETNK2 ETV1 EXOC1 EXOC5 EXOC7 EXOC8 EXOSC2 EXOSC6 EXT1 EZH1 F10 FABP6 FADS1 FADS2 FADS3 FAHD2B FAIM FAM114A1 FAM124A FAM131A FAM168A FAM174B FAM174C FAM185A FAM193B FAM228B FAM50B FAM53B FANCE FAR2 FARP2 FASN FASTKD1 FAT1 FBLIM1 FBLN1 FBN2 FBP1 FBRS FBXL15 FBXL18 FBXL19 FBXL5 FBXO10 FBXO17 FBXO27 FBXO28 FBXO41 FBXO9 FBXW5 FCSK FEN1 FES FEZF1 FGD4 FGF8 FGFBP3 FGFR2 FGFR3 FGFR4 FHL3 FHOD1 FIGN FIGNL2 FIZ1 FKBP11 FKBP1B FKBP2 FKBP4 FKRP FLAD1 FLII FLNC FLT4 FMO4 FNDC8 FOXB1 FOXH1 FOXJ1 FOXK1 FOXO1 FOXO3 FSAF1 FSCN1 FSD1 FUBP3 FURIN FUT1 FZD2 FZD5 FZD7 GAB2 GAL3ST1 GALNT12 GAN GAPDH GARIN1B GAS6 GATAD2A GBA2 GCAT GCFC2 GCLM GDF11 GDPD5 GFUS GINM1 GINS2 GINS3 GLDC GLE1 GLI1 GLI3 GLYCTK GMEB1 GMEB2 GMFB GNA12 GNAL GNG5 GNPAT GNPDA1 GNPTG GOLGA1 GOLPH3L GOSR1 GPATCH2L GPC6 GPR137 GPR153 GPRIN1 GPS1 GPS2 GPX4 GRAMD1B GRAMD4 GREB1L GRHL1 GRIP1 GRK6 GRSF1 GRWD1 GSC GSDME GSE1 GSK3A GSTA4 GSTO1 GSTO2 GTF2A1 GTPBP3 GTPBP8 GUCA1A GULP1 H1-0 H3-3A HAUS4 HAX1 HCFC1R1 HDAC1 HDDC3 HDGF HDHD2 HEATR6 HEMK1 HERC1 HERC2 HES1 HES3 HEXIM2 HIPK3 HIVEP1 HIVEP2 HK1 HLCS HMGN2 HMOX1 HNRNPA1 HNRNPA1L2 HNRNPA2B1 HNRNPC HNRNPF HNRNPH1 HOMEZ HPS1 HRH3 HROB HSPA2 HSPA9 HTATIP2 IBTK ICMT ID2 ID3 IDH2 IER2 IER3IP1 IER5 IER5L IFFO1 IFI30 IFI6 IFIT5 IFNLR1 IFRD1 IFT43 IFT70A IFTAP IGDCC3 IGDCC4 IGF2BP1 IGFBP2 IGLON5 IGSF21 IGSF8 IL17RA IL17RD IL32 IMP3 IMP4 INF2 ING4 ING5 INPP5F INPPL1 IPO13 IPO5 IPO9 IQCC IQCE IQGAP2 IRF2 IRF7 IRS1 IRX1 IRX2 ISG20L2 ISYNA1 ITFG2 ITGA2 ITGA4 ITGA5 ITGA7 ITSN2 IZUMO2 JAK1 JMJD4 JMY JUND KARS1 KATNAL2 KBTBD4 KCNG1 KCNK1 KCTD1 KCTD11 KCTD15 KCTD2 KCTD6 KDELR1 KDM3B KDM4C KDM5A KHDC1 KIAA0930 KIAA1671 KIAA2013 KIF18A KIF1A KIF1B KIF20B KIF26A KIF2C KIF3B KIFC2 KIRREL1 KIRREL2 KLC1 KLF12 KLF16 KLHDC10 KLHDC8B KLHL20 KLHL5 KMT2D KMT2E KPNA4 KPNA6 KPNB1 KRTCAP2 L3MBTL2 LAMA5 LAMB2 LAMTOR1 LANCL2 LARP1 LARP1B LCK LDLR LDLRAD3 LEMD2 LETM1 LFNG LGI1 LGR4 LHX5 LIAS LIG3 LIM2 LIME1 LIMK2 LIN7A LIN7B LIN7C LIN9 LINGO1 LIPG LLGL1 LMAN2L LMBR1L LMNB1 LMO1 LMTK3 LMX1A LOC728743 LRFN3 LRFN4 LRP2 LRP8 LRR1 LRRC14 LRRC17 LRRC20 LRRC27 LRRC45 LRRC8A LRRC8B LRTOMT LSM4 LSM6 LTBP1 LTBP4 LY6E LYNX1 LYSMD1 LZTR1 LZTS2 MAGOH MAML1 MAML3 MAN2A2 MAN2C1 MAP10 MAP1B MAP1LC3C MAP2 MAP3K12 MAP3K2 MAP6 MAPK1 MAPK4 MAPK8IP1 MAPKAPK3 MAPRE3 MARCHF10 MARCKS MARCKSL1 MARK2 MARK3 MARVELD3 MASTL MBP MCF2L2 MCL1 MCM5 MCOLN1 MCRS1 MDFI MDH1 ME2 ME3 MEAK7 MED12L MED18 MED19 MED30 MEGF8 MELK MEPCE METAP1 METTL15 METTL16 METTL17 METTL22 METTL25 METTL25B METTL3 MFN2 MGA MGAT1 MGAT2 MGAT3 MGAT4B MICAL2 MICAL3 MIDN MIEN1 MIF MIIP MKNK1 MKNK2 MLLT10 MMAB MMP14 MMP15 MMP25 MNAT1 MND1 MOCS3 MORC2 MORN1 MPHOSPH9 MPND MPV17L2 MPZL1 MRC2 MRI1 MRPL19 MRPL24 MRPL34 MRPL43 MRPL44 MRPL48 MRPL52 MRPL55 MRPS23 MRPS31 MRPS5 MSI2 MSL2 MTCH2 MTFP1 MTFR1 MTFR1L MTG2 MTHFD1 MTHFR MTO1 MTRFR MTX3 MVD MVK MXI1 MYADM MYB MYH14 MYL9 MYLK MYO1E MYO3B MYOZ1 MYOZ3 MZT2B N4BP2L2 NAA15 NAA38 NAA40 NAB1 NAB2 NACC1 NACC2 NAGLU NAPG NAT9 NAV1 NBPF11 NCOA1 NCOA2 NCSTN NDRG2 NDRG4 NDUFAF7 NDUFC1 NDUFS3 NDUFS5 NEIL1 NES NET1 NEURL4 NFAT5 NFATC2IP NFE2 NFE2L1 NFKB2 NFRKB NGEF NHERF1 NHSL1 NHSL3 NKAIN1 NLE1 NLN NNAT NOP2 NOS1AP NPEPPS NPM3 NPR2 NPRL2 NPTX1 NQO2 NR2F2 NR2F6 NR4A1 NRCAM NRG1 NRIP3 NRP2 NRSN2 NSD1 NTF3 NTMT1 NTNG2 NUAK2 NUFIP1 NUMA1 NUP188 NYAP1 OCEL1 ODF2 OLFM1 OPA3 ORMDL2 OSBPL2 OSBPL3 OSBPL6 OSBPL7 OSBPL9 OTUB1 OVCA2 OXA1L P2RX4 PAAF1 PABPC1 PABPN1 PACSIN2 PACSIN3 PAFAH1B3 PALLD PAM PAMR1 PANK1 PANK4 PAPLN PAPSS2 PAQR7 PARP16 PATZ1 PAXX PBXIP1 PCBP2 PCCA PCCB PCDH1 PCDH7 PCDHGA11 PCDHGB6 PCDHGB7 PCDHGC3 PCDHGC4 PDCD6 PDE6D PDE7A PDIA5 PDLIM1 PDLIM7 PDPR PDS5B PEDS1 PEF1 PELI1 PELO PET100 PEX10 PEX11G PEX14 PEX16 PEX19 PEX26 PFAS PFKFB3 PGAP3 PGAP6 PGGT1B PGM1 PHACTR1 PHC2 PHF12 PHF23 PHF3 PHF5A PHGDH PHKG2 PHLPP2 PHPT1 PHRF1 PHYHD1 PI4KA PICK1 PIF1 PIGB PIGL PIH1D1 PIK3IP1 PIK3R1 PIK3R3 PIM1 PIP5KL1 PKDCC PKMYT1 PKNOX2 PKP2 PKP4 PLA2G7 PLCB3 PLCD3 PLCG1 PLD3 PLEKHB1 PLEKHG4 PLEKHG4B PLEKHG5 PLEKHH3 PLEKHM2 PLEKHO2 PLOD1 PLXNB1 PMEL PMM2 PNKD PNMA2 PNPLA6 PODXL POGLUT1 POLDIP3 POLE2 POLE4 POLL POLR2E POLR2F POLR2G POLR2J2 POLR2K POLR2L POMGNT1 POU3F1 PPFIA3 PPIL4 PPM1F PPM1L PPM1N PPP1R12C PPP1R14B PPP1R16A PPP1R35 PPP1R3C PPP1R9A PPP2R2A PPP2R3A PPP4R1 PPWD1 PRADC1 PRC1 PRCC PRDM10 PRDM4 PREX1 PRKACB PRKAG1 PRKD3 PRKX PRMT3 PRMT5 PRP4K PRR13 PRR14 PRR19 PRR5L PRR7 PRRC2B PRRX2 PRX PRXL2A PRXL2B PSD PSEN1 PSMB2 PSMB5 PSMB7 PSMD14 PSMD2 PSMD6 PSMD9 PTEN PTGS1 PTMA PTP4A3 PTPDC1 PTPN13 PTPN18 PTPN9 PTPRJ PUM1 PWP1 PXDN PXN PYCR3 PYGM PYGO2 PYROXD2 R3HDM2 RAB11FIP2 RAB11FIP5 RAB1B RAB2A RAB2B RAB31 RAB37 RAB5B RAB6A RABEP2 RABL6 RAD50 RAD51D RAD54L RALB RALBP1 RANGAP1 RAP1GAP2 RAP2A RAP2B RAPGEF1 RARG RARRES2 RASA2 RASA3 RASA4 RASGEF1A RASIP1 RBCK1 RBM17 RBM19 RBM22 RBM23 RBM24 RBM45 RBMS1 RBP7 RBPJ RBPMS2 RBX1 RC3H1 RCC1 RCC2 RCCD1 RCE1 RCN1 RCN2 RCOR1 RCOR2 RECQL4 RECQL5 REEP2 REPIN1 RER1 RETREG3 RETSAT REXO1 RFC1 RFC3 RFFL RFNG RGL4 RGS12 RHBDD1 RHEBL1 RHOB RHOF RIC8B RIMKLB RIN1 RIPK1 RMND1 RND1 RNF14 RNF145 RNF152 RNF175 RNF185 RNF19A RNF215 RNF216 RNF217 RNF220 RNF38 RNF40 RNF44 RNF8 ROBO3 ROR1 ROR2 RORA RPAP1 RPF1 RPL10A RPL13A RPL17 RPL17-C18orf32 RPL22 RPL35 RPL36AL RPL9 RPLP0 RPN1 RPN2 RPP25L RPP30 RPS11 RPS21 RPS23 RPS26 RPS29 RPS6KA1 RPS8 RPTOR RREB1 RRP15 RSL24D1 RSPO1 RTEL1 RTKN RTN2 RTN3 RUFY1 RUFY3 RWDD1 RXRA SAE1 SALL1 SALL2 SAMD13 SAP30BP SAR1B SARNP SATB1 SAXO6 SC5D SCAMP2 SCAND1 SCAPER SCARA3 SCGB3A2 SCHIP1 SCNM1 SCOC SCUBE2 SCYL1 SDE2 SDHA SDK2 SEC14L2 SEC14L4 SEC24A SEC24C SEC24D SEC61B SECISBP2 SEL1L SEMA3E SEMA4C SEMA5A SEMA6B SEMA6C SEPSECS SEPTIN11 SERHL2 SERP2 SERPINA5 SERPINB1 SERPINB6 SERPINB9 SERPINE2 SERPING1 SERPINH1 SERTAD1 SERTAD2 SERTAD3 SESN2 SESN3 SETBP1 SETD3 SETD6 SEZ6 SF1 SF3B3 SFR1 SFRP1 SFRP2 SFT2D3 SFXN2 SFXN5 SGSH SGSM1 SGSM2 SGTB SH2B1 SH3BGRL3 SH3GL1 SHC1 SHC2 SHISA4 SHISA5 SHISAL2B SHKBP1 SIN3A SIPA1L1 SIPA1L2 SIRAL2 SIRT1 SIRT4 SIVA1 SIX4 SKIDA1 SLAIN1 SLBP SLC12A9 SLC16A5 SLC1A5 SLC22A17 SLC25A15 SLC26A11 SLC29A2 SLC2A4RG SLC33A2 SLC35F1 SLC38A10 SLC38A12 SLC45A3 SLC45A4 SLC4A5 SLC50A1 SLC61A1 SLC67A1 SLC6A6 SLC6A9 SLC7A8 SLMAP SMAD3 SMAD5 SMAGP SMARCA4 SMARCB1 SMC5 SMG6 SMIM12 SMIM3 SMOC1 SMPD4 SMTN SMUG1 SMYD5 SNAP47 SNF8 SNUPN SNX33 SOHLH2 SORBS1 SOX1 SOX10 SOX11 SOX12 SOX13 SOX21 SOX5 SP3 SP5 SPART SPC24 SPEN SPINDOC SPNS1 SPRED1 SPRTN SPRY1 SPRYD3 SPTBN1 SPTLC2 SQSTM1 SRC SRCAP SREK1 SRP14 SRPK1 SRPK2 SRR SRRT SRSF5 SSBP4 SSX2IP ST14 ST3GAL2 ST6GALNAC4 ST8SIA2 STAMBP STAP2 STAT6 STC2 STK11 STK32C STMN1 STMN3 STON1 STON2 STOX2 STRA6 STRBP STRN4 STX10 STX6 STXBP2 SULF1 SUOX SUPT16H SUPV3L1 SWAP70 SYCE1L SYNDIG1 SYTL1 TAC3 TACC1 TADA2A TAF12 TAF1B TAF6L TAMALIN TANK TARBP2 TARS2 TBC1D10A TBC1D10B TBC1D19 TBC1D20 TBC1D22B TBKBP1 TBL1XR1 TCF7L1 TCF7L2 TDRD3 TEAD3 TEF TENM3 TERF1 TERF2IP TET3 TFAP4 TFDP2 TGFB2 TGFBR1 TGIF1 TGOLN2 THAP7 THBS4 THOC6 THOC7 THY1 TIAM1 TIGD5 TIMM10 TIMMDC1 TJAP1 TLE3 TLK2 TLN1 TM2D2 TM9SF4 TMA7 TMBIM1 TMCC2 TMEM106C TMEM115 TMEM120B TMEM121B TMEM129 TMEM132B TMEM143 TMEM147 TMEM170A TMEM179 TMEM185B TMEM186 TMEM208 TMEM209 TMEM218 TMEM222 TMEM231 TMEM234 TMEM250 TMEM258 TMEM39A TMEM53 TMEM74 TMEM80 TMEM81 TMEM88 TMEM92 TMEM9B TMTC1 TMUB2 TMX2 TNFRSF10C TNFRSF12A TNFRSF19 TNFRSF25 TNK1 TNNI3 TNNT1 TNPO3 TNRC6C TOB2 TOM1 TOMM5 TOP3B TOR2A TOX4 TP53I11 TP53I3 TPBG TPCN1 TPD52L1 TPD52L2 TPGS1 TPRKB TRAF2 TRAF6 TRAM1 TRIM2 TRIM23 TRIM36 TRIM41 TRIM45 TRIM46 TRIM52 TRIM71 TRIM8 TRIP10 TRIP6 TRMT1 TRMT61A TROAP TRPM3 TRPM4 TSC22D1 TSC22D4 TSNARE1 TSNAX TSPAN14 TSPAN15 TSPAN18 TSPAN4 TSPAN9 TSPYL1 TSPYL4 TSR1 TSR3 TTC4 TTC9C TTF1 TTF2 TTLL1 TTLL5 TTLL7 TUBA1A TUBA1B TUBA1C TUBB6 TUBG1 TUBG2 TUFM TULP1 TUT1 TWSG1 TXLNA TYRO3 U2AF2 UBAC1 UBC UBE2D2 UBE2G1 UBE2L6 UBE2Z UBE3B UBLCP1 UBTF UBXN1 UBXN2A UBXN6 UCP2 UGP2 ULK3 UNC45A UNKL UPK3BL1 UQCC4 URM1 USB1 USE1 USP2 USP54 USP7 VANGL2 VASP VCAN VDAC2 VEGFB VMA22 VOPP1 VPS33B VPS54 VRK1 VSIG10L VWA8 VWF WDFY1 WDFY2 WDFY3 WDPCP WDR19 WDR33 WDR5 WDR54 WDR82 WDTC1 WEE1 WLS WNT8A WRNIP1 WSCD2 WWC1 WWC2 XRCC3 XTBD1 YAP1 YARS2 YBX2 YIF1A YIPF2 YME1L1 YWHAZ ZBTB1 ZBTB17 ZBTB18 ZBTB2 ZBTB25 ZBTB3 ZBTB37 ZBTB38 ZBTB39 ZBTB46 ZBTB7B ZC3H18 ZC3H7B ZC3HC1 ZDHHC14 ZDHHC5 ZFAT ZFHX4 ZFP62 ZFP64 ZFTA ZFTRAF1 ZFYVE21 ZGPAT ZHX2 ZIC2 ZIC5 ZMYND8 ZNF114 ZNF135 ZNF2 ZNF205 ZNF212 ZNF219 ZNF239 ZNF274 ZNF277 ZNF282 ZNF318 ZNF319 ZNF32 ZNF329 ZNF358 ZNF362 ZNF385B ZNF398 ZNF425 ZNF48 ZNF485 ZNF514 ZNF524 ZNF526 ZNF532 ZNF544 ZNF557 ZNF579 ZNF581 ZNF623 ZNF629 ZNF689 ZNF706 ZNF710 ZNF740 ZNF775 ZNF784 ZNF786 ZNF827 ZNF830 ZNG1F ZNRF3 ZRANB1 ZSCAN18 ZSCAN20 ZSWIM4 ZYG11B
Column: media-2.xlsx-72hrs_E-P-IN-Gene

Genes (76): ACO1 ACOT1 ACOT2 ACOT4 AHDC1 ANXA3 APLP2 AXIN2 AZIN1 CCDC167 CECR2 CENPV CEP112 CERS6 CMTR1 COG2 COL5A2 CORO1B COX20 DGKH DNAJA2 DNAJC12 DNAL1 DYDC2 EFR3A EPB41L1 EXOC7 F11R FBXL7 FHIP1A FOXJ1 FUT8 GLI2 GNA12 GPT2 GULP1 H3-3A HERC4 HNRNPU IFI6 IL34 ITLN2 MAT1A MCF2L2 MYO1E NAV2 PABIR1 PDGFB PIP5K1B PLAC9 PNMA1 PPP1CA PRXL2A PTPRCAP RALB RNF175 RPS6KB2 SDK2 SFRP2 SH3D19 SIRT1 SLC30A5 SRD5A3 ST14 TIAM1 TLE3 TMEM121B TMEM134 TMEM185B TNFSF11 TRIM4 TSPAN14 TSTD1 USF1 ZNG1F ZYG11B
Column: media-2.xlsx-MPRA_E-P-IN-Gene

Genes (63): ATF5 BCL6 BHLHE40 CTCF DMRTA2 E2F3 ESRRA ETV5 FLI1 FOSL1 FOXB1 FOXJ3 FOXP3 FOXP4 GFI1B GLI1 GLI2 GLIS3 HNF4A HOXA5 HSF1 IL6 IRF3 IRF4 IRX2 IRX3 JUN KLF15 MEIS2 MEIS3 MXI1 NANOG NKX2-2 NKX3-1 NKX3-2 NR2F2 PAX6 PITX1 PKNOX2 POU3F1 POU4F1 RARG RELA RELB REST RFX5 SCX SOAT1 SOX1 SOX7 SP8 SRF SRY TCF4 TEAD1 TEAD4 TP73 TRIM28 TRIM63 ZEB1 ZIC1 ZIC2 ZIC5
Column: media-2.xlsx-MPRA_E-P-IN-TF; media-6.xlsx-Enhancer_Similarities-Unnamed_0; media-6.xlsx-Gene_Similarities-Unnamed_0; media-6.xlsx-Sample_Similarities-Unnamed_0; media-6.xlsx-TF_Similarities-Unnamed_0

Genes (476): A4GALT AARS1 ABCA1 ACBD4 ACOT2 ACTB ACTN1 ADAMTS8 ADAP1 ADAT1 ADAT3 ADH5 ADNP ADSS1 AHDC1 AKAP5 ALG2 ALMS1 ANKRD36 ANKRD39 ANKRD9 ANKS6 ANP32A AP1S1 AQR ARB2A ARHGAP39 ARHGAP42 ARID3B ARL3 ARMC1 ARSB ASB6 ASPSCR1 ASXL1 ATP5MC1 ATP6V1F ATP9B ATXN7L3 AXIN2 B3GALT1 B3GNT7 B3GNT9 BAG5 BBC3 BCL9L BDNF BIN1 BTAF1 C20orf96 CACNG7 CANX CASP3 CASP8AP2 CCDC112 CCDC177 CCDC18 CCNG2 CCNI CCT7 CD2BP2 CDC50A CDH1 CDK5RAP3 CDKAL1 CEBPZ CECR2 CEP55 CGAS CHAF1A CKB CKS2 CLCN2 CLDN10 CLK3 CLP1 CLUH CNIH2 CNOT10 COA4 COA8 COG4 COL26A1 COMTD1 CORO1B COX19 COX8A CPT1A CRADD CRB2 CRIPTO CTBP2 CUEDC2 CWC22 CXCL3 CXCL5 CXXC5 CYB5D1 DCLK1 DCTN1 DCTN4 DCTPP1 DDT DDTL DDX19A DDX19B DDX23 DNAL1 DNTTIP2 DPCD DPM1 DUS1L E2F2 E2F4 ECE2 EDNRB EFR3A EIF3I EIF4E EIF4G1 ELAVL2 ELMO3 ENDOV EPB41L1 EPHA2 EPHB4 EPS15 ERG28 ERI3 ESPL1 ETAA1 ETFA ETFB EXOC7 EXOSC6 EZR FABP6 FAHD2B FAM131A FAM168A FAM174B FAR2 FASN FAT3 FBP1 FBXL15 FBXL18 FBXL7 FBXO41 FES FGFBP3 FGFR2 FGFR3 FHOD1 FIGNL2 FIS1 FKBP11 FKRP FLNC FLT1 FLT4 FLVCR2 FOXJ1 FSCN1 FURIN FUT4 FZD7 GAL GALNT12 GCLM GJC3 GLDC GNPTAB GPATCH2L GPC6 GPR153 GRID2 GRIP1 GRK6 GRWD1 GSTZ1 H3-3A HCN4 HDAC1 HDDC3 HES1 HES3 HEXIM2 HK1 HNRNPH1 HOMEZ HPS1 HTR7 ICMT ID3 IER2 IER5 IGF2BP1 IL17RA IL34 INF2 INO80B IPO5 JAZF1 KARS1 KCNG1 KCTD1 KDM4C KHDC1 KIF20B KIF26A KLC1 KLF12 KLF16 KMT2E L3MBTL2 LCK LETM1 LFNG LIMK2 LMO7 LRFN4 LRIG1 LRRC14 LRRC17 LRRC2 MAML1 MAN2A2 MAP2K6 MARCHF5 MARVELD3 MATCAP1 MBP MED19 MEPCE METAP1 MGAT1 MNAT1 MOCS3 MRAP2 MRPL42 MRPL48 MRPS5 MRS2 MTF2 MTFR1 MTHFD1 MYCBP2 MYOZ3 NAA38 NAA40 NAB2 NACC1 NCOA2 NDUFAF7 NFAT5 NFKB2 NHSL3 NRSN2 NTMT1 NUCLEOLIN NUDT4 NYAP1 P2RX4 PAAF1 PAM PANK1 PAPLN PAPSS2 PCCA PDE6D PDE7A PDLIM1 PEDS1 PHAF1 PHC2 PHKG2 PIK3R1 PIP5K1B PKNOX1 PLCD3 PLEKHB1 PLEKHG4 PLEKHG5 PLOD3 PNMA1 POLE4 POLL POLR2J POLR2K POMT2 PPFIA3 PPP1R12C PPP1R35 PPP1R9A PRADC1 PRC1 PREX1 PRKD3 PRRC2B PRXL2B PSEN1 PSMD2 PSMD9 PTMA PTP4A3 PTPDC1 PWP1 PXN PYGM RAB11FIP5 RAB12 RAB17 RAB1B RAB6A RANGAP1 RAP1GAP2 RAP2A RAPGEF1 RARG RASGRP2 RBCK1 RBM22 RBP1 RCCD1 RCE1 RCN2 RCOR1 RCOR2 RECQL4 REXO1 RHOF RND1 RNF19A RNF220 RORB RPL4 RPP30 RPS6KB2 RPTOR RRP15 RTKN RTN4RL2 RUFY1 SAE1 SALL1 SAR1B SCAPER SCYL1 SEC24A SEC61B SECISBP2 SEL1L SEL1L3 SEMA4C SEMA6B SERPINB1 SERPINB9 SERPING1 SERPINH1 SETD1B SETD3 SF1 SF3B3 SFXN2 SH3GL1 SIPA1L1 SIRT1 SIVA1 SIX4 SLAIN1 SLC12A9 SLC16A12 SLC1A5 SLC33A2 SLC38A10 SLC43A1 SLC43A3 SLC61A1 SMAD3 SMIM20 SMIM3 SMUG1 SNAPC5 SNF8 SOCS2 SORBS1 SOX12 SOX21 SPRY1 SPRY4 SRPK2 SRRT SRSF5 ST3GAL2 STAT6 STON2 STRN4 STX10 SUPV3L1 TANGO6 TBC1D10B TECPR2 TERF1 TERF2IP TIMM10 TJAP1 TLE3 TMED5 TMED8 TMEM121B TMEM143 TMEM208 TMEM231 TMEM234 TMUB2 TMX2 TNFRSF25 TRAF2 TRAM1 TRIB3 TRIM4 TRIM56 TRIM71 TRIM8 TRIP6 TRMT1 TRMT61A TRPM3 TRPM4 TSC22D4 TSHZ3 TSPAN15 TSPAN3 TTC9 TTLL5 TUBA1A UBE2L6 UBE2Z UBR5 UBTF UCP2 UFSP1 UNC45A VDAC2 VPS33B VWA8 WDR54 WRAP73 WSCD1 XTBD1 YAP1 YWHAZ ZBTB18 ZBTB38 ZBTB44 ZBTB46 ZC3H18 ZC3H7B ZDHHC22 ZDHHC5 ZFP62 ZIC2 ZIC5 ZNF2 ZNF282 ZNF398 ZNF425 ZNF48 ZNF514 ZNF706 ZNF827 ZNG1F ZNRF3 ZRANB1 ZWILCH
Column: media-3.xlsx-0hrs_GSEA-Gene_Symbol

Genes (465): A2ML1 ABCA1 ABHD2 ACAP1 ACBD4 ACSS3 ACTB ACTN4 ADAM22 ADAMTS8 ADAP1 ADAT1 ADAT3 ADH5 ADSS1 ALG3 ALS2 ANKRD1 ANKRD36 ANKRD39 ANKRD9 ANXA3 APLP2 AQR ARB2A ARFRP1 ARHGAP42 ARL3 ARSB ASXL1 ATAD1 ATP1A2 ATP2B1 ATP5MC1 ATP5PD ATXN7L3 AXIN2 B3GALT1 B3GNT7 BABAM1 BAD BBC3 BCL9L BDH1 BDNF BIN1 BTAF1 BTG2 C19orf73 C20orf96 CACNA2D2 CALCOCO2 CAMK2N2 CASP3 CCDC112 CCDC136 CCNI CCT7 CD2BP2 CDK14 CDS1 CEBPZ CECR2 CENPQ CENPV CHAF1A CHRM3 CLCN2 CLDN1 CLDN10 CLDN12 CLP1 CLUH CNOT10 COX19 COX7C COX8A CRADD CTBP2 CTSC CXXC5 CYB5D1 DBF4 DCLK1 DCTN4 DCTPP1 DDT DDTL DDX23 DGKH DLGAP1 DNAJC4 DNTTIP2 DPM1 DSTYK DUS1L DUSP6 E2F2 ECE2 EDNRB EIF4E EIF4G1 EIF5A ELAVL2 ELMO1 ELMOD3 ELOVL4 ENDOV EP300 EPB41L1 EPHB4 ERI3 ESPN ETNK2 EXOC7 EZR FABP6 FAHD2B FAM131A FAM133B FAM171B FAM174B FAR2 FASN FAT1 FBLIM1 FBXL18 FBXO45 FBXO9 FES FGF12 FGFBP3 FGFR2 FGFR3 FIZ1 FKBP2 FKRP FLNB FLNC FLT1 FOXH1 FOXI3 FOXJ1 FOXL2 FSCN1 FURIN FUT4 FZD7 GAB2 GABRP GAL GALNT4 GAN GCLM GIGYF1 GINS2 GJC3 GLDC GLS GNA14 GOLT1A GPATCH11 GPC6 GPR137 GPR153 GPR87 GPS2 GRK6 GSE1 GTF2A1 GULP1 H3-3A HDAC1 HDAC5 HDDC3 HEATR5B HES1 HES3 HEXIM2 HNRNPH1 HOMEZ HPS1 HRC HROB HTR7 IBTK ICMT ID3 IER2 IFIT5 IGF2BP1 IL17RA IL34 IPO5 IRF2 ITSN2 JUND KARS1 KCTD1 KCTD11 KCTD2 KDM4C KIF20B KIFC2 KLF16 KLKB1 KLLN KMT2E L3MBTL2 LAD1 LCK LFNG LIN7A LRRC8B MAML1 MAN2A2 MARCHF5 MARK2 MEPCE METAP1 MFAP5 MGAT1 MMP16 MNAT1 MOCS3 MRAP2 MRPL42 MRPS5 MTHFD1 MYOZ3 NAA38 NAA40 NAB1 NAB2 NACC1 NARS2 NAV1 NCOA1 NDST1 NDUFAF7 NEURL4 NHSL3 NMB NR2F6 NR5A2 NRROS NRSN2 NSMCE4A NTS NUAK2 NUCKS1 NUDT22 NUDT4 NYAP1 OCEL1 ODF2L PANK1 PAPSS2 PCCA PDE4C PDE6D PDLIM1 PEDS1 PEG10 PEX1 PGGT1B PHACTR1 PHKG2 PIF1 PKNOX1 PLCB3 PLCD3 PLEKHG5 PLEKHM2 PLEKHO2 POC1B POP7 PPFIA3 PPP1R12C PPP1R14B PPP1R16A PPP1R35 PPP1R3C PPP1R9A PRADC1 PRC1 PRKACB PRKD3 PRRC2B PRXL2A PRXL2B PSMD2 PTEN PTMA PTP4A3 PTPDC1 PWP1 PXN PYGM QPCT RAB17 RAB38 RABGAP1L RAP1GAP2 RAP2A RAPGEF1 RARG RASGRF2 RASGRP2 RBCK1 RBM22 RBM48 RBPMS2 RBX1 RCCD1 RCOR1 RCOR2 RETSAT REXO1 RGS2 RHOF RNF168 RNF220 RPL22 RPTOR RRP15 RTN4RL2 SAE1 SALL1 SAR1B SCYL1 SEL1L SEMA4C SEMA6B SERPINB1 SERPINB9 SETD1B SFXN2 SGCE SH2D3A SH3GL1 SIPA1L1 SIVA1 SIX4 SLAIN1 SLC12A9 SLC16A12 SLC1A5 SLC22A23 SLC25A40 SLC33A2 SLC38A10 SLC41A1 SLC43A1 SLC43A3 SLC45A4 SLC61A1 SLC7A5 SLMAP SMARCA4 SMC5 SMIM20 SMIM3 SMYD2 SMYD5 SNF8 SOCS2 SORBS1 SOX12 SOX13 SPEN SPIN1 SPINDOC SPP1 SPR SPRY2 SPRY4 SRPK2 SRRT STAT6 STK17B STON2 STRN4 STX10 TBC1D10B TBC1D20 TCF7L1 TENM3 TERF2IP TFRC TGOLN2 TIMM10 TMCC2 TMEM143 TMEM167A TMEM231 TMUB2 TNFRSF25 TNFRSF6B TNNT2 TPBG TRAF2 TRIB3 TRIM4 TRIM71 TRIM8 TRIP10 TRIP6 TRMT1 TRPM3 TRPM4 TRPT1 TSC22D4 TSHZ3 TSPAN14 TTC1 TTK TTLL7 TUBA1A TUBA1C UBE2L6 UBE2Z UBTF UFSP1 UNC45A USE1 USHBP1 VCAN VEGFB VPS33B VWA8 WDR53 WDR73 WRAP73 XRCC4 XTBD1 YBX2 ZBTB17 ZBTB18 ZBTB38 ZBTB46 ZC3H18 ZDHHC5 ZFP62 ZFTRAF1 ZGPAT ZIC2 ZMIZ1 ZNF2 ZNF281 ZNF398 ZNF425 ZNF48 ZNF514 ZNF524 ZNF577 ZNF579 ZNF581 ZNF613 ZNF649 ZNF784 ZNG1F ZNRF3 ZRANB1 ZSCAN2
Column: media-3.xlsx-3hrs_GSEA-Gene_Symbol

Genes (474): A4GALT AARS1 ABCA1 ACAP1 ACBD4 ACOT2 ACTB ACTG2 ACTR1A ADAMTS12 ADAMTS8 ADAP1 ADAT1 ADAT3 ADCY9 ADH5 ADSS1 AFP AGAP5 AKAP5 AKT1 ALG3 ALMS1 AMOTL1 ANAPC16 ANKRD36 ANKRD39 ANKRD9 ANP32A AP1S1 AQR ARFRP1 ARHGAP42 ARHGDIB ARID3B ARL3 ASCC1 ASXL1 ATP5MC1 ATP5PD ATP6V1C1 ATXN7L3 AXIN2 AZIN1 B3GALT1 B3GNT7 BABAM1 BAG5 BBC3 BCAR1 BCL9L BDNF BIN1 BLOC1S2 BLTP3B BTAF1 BTG2 C12orf60 C20orf96 C3 CAMK2N2 CCDC112 CCDC18 CCNJL CCT7 CD2BP2 CDH1 CDH3 CDKAL1 CEBPZ CECR2 CENPV CEP170B CEP55 CFDP1 CGAS CHAF1A CHST6 CKAP4 CKB CLCN2 CLDN10 CLK3 CLUH CNOT10 CNOT11 COA4 COA8 COX19 COX8A CRADD CRIPTO CTBP2 CTCF CUEDC2 CWC22 CWF19L1 CXCL1 CXCL2 CXCL3 CXCL5 CXCL6 CXXC5 CYB5D1 CYP2U1 DCLK1 DCTN1 DCTN4 DCTPP1 DDIT4 DDT DDTL DDX19A DDX19B DGKH DGUOK DLGAP1 DNAJB12 DNAJC12 DNAJC6 DNAL1 DNTTIP2 DPCD DPM1 DPPA2 DPPA4 DRAM1 E2F2 ECE2 EDNRB EFR3A EIF3E EIF4E EIF4G1 EIF5A ELAVL2 ELMO1 ENY2 EP300 EPHA2 EPHB4 ESPN ETAA1 EXOC7 FABP6 FAHD2B FAM131A FAM133B FAM168A FAM174B FAR2 FAT3 FBLIM1 FBP1 FBXL15 FBXL18 FBXL7 FBXO41 FBXO9 FES FGFBP3 FGFR2 FKBP2 FLNB FLT1 FLT4 FOXH1 FOXO3 FSCN1 FURIN FUT4 FZD7 GABRP GAL GCLM GDPD5 GIGYF1 GJC3 GLDC GNPTAB GPC6 GPR87 GPRASP2 GPS2 GRB10 GRID2 GSTO1 GSTO2 GSTP1 H3-3A HCN4 HDAC1 HDAC5 HDDC3 HES1 HES3 HEXIM2 HK1 HNRNPH1 HOMEZ HPS1 HRC HROB HS3ST2 HS3ST5 HTR7 ICMT ID3 IER2 IER5 IFIT5 IGF2BP1 IL17RA IL34 INF2 IPO5 KARS1 KCTD1 KCTD11 KCTD2 KDM4C KHDC1 KIF26A KLC1 KLF12 KLF16 KLF5 KMT2E L3MBTL2 LCK LFNG MAML1 MAP2K6 MAP3K2 MARCHF5 MBP MCU MEPCE METAP1 MGAT1 MGAT4C MNAT1 MOCS3 MRAP2 MRPL42 MRPL48 MRPS5 MTHFD1 MTO1 MYOF MYOZ1 MYOZ3 NAA38 NAA40 NAB2 NACC1 NALF1 NDUFAF7 NEURL4 NFAT5 NFKB2 NHSL3 NOL3 NPIPB5 NRSN2 NSMCE4A NUAK1 NUCLEOLIN NUDCD1 NUDT4 NYAP1 P2RX4 PAAF1 PAM PAPLN PCCA PDE6D PDLIM1 PEDS1 PGGT1B PIK3R1 PKNOX1 PLAU PLCB3 PLCD3 PLEKHB1 PLEKHG4B PLOD3 PNMA1 POLE4 POLL POLR2K POLR3B POP7 PPFIA3 PPP1R12C PPP1R14B PPP1R16A PPP1R35 PPP1R3C PPP1R9A PRC1 PRDM4 PREX1 PRKD3 PRRC2B PRXL2B PSEN1 PSMD2 PTMA PTP4A3 PTPDC1 PWP1 PWWP2A PXN PYGM QRSL1 RAB17 RAB6A RANBP17 RAP1GAP2 RAP2A RAPGEF1 RARG RASA3 RASGRP2 RBCK1 RBM22 RBX1 RCCD1 RCOR1 RCOR2 REXO1 RHOF RNF149 RNF19A RNF220 RRP15 RTKN RTN4IP1 RTN4RL2 S100PBP SAE1 SALL1 SAR1B SCYL1 SEL1L SEMA4C SEMA6B SERPINB1 SERPINB9 SERPINE1 SERPINH1 SESN3 SETD1B SFXN2 SGMS2 SH2D3A SH3GL1 SIPA1L1 SIRT1 SIVA1 SIX4 SLAIN1 SLC12A9 SLC1A5 SLC22A23 SLC30A5 SLC33A2 SLC38A9 SLC43A1 SLC43A3 SLC4A5 SLC61A1 SLMAP SMAD3 SMC5 SMIM20 SMIM3 SNF8 SOCS2 SORBS1 SOX12 SPEN SPP1 SPRY4 SRPK2 SRRT ST3GAL2 STAMBP STAT6 STON2 STRA6 STX10 SUPV3L1 TANGO6 TBC1D10B TBC1D20 TERF1 TERF2IP TET3 TIMM10 TJAP1 TLE3 TMED5 TMEM143 TMEM170A TMEM208 TMEM231 TMUB2 TNFRSF25 TRAF2 TRIB3 TRIM4 TRIM71 TRIM8 TRIP10 TRIP6 TRMT1 TRMT61A TRPM3 TRPM4 TSC22D4 TSPAN15 TSPAN5 TTC1 TTC9 TUBA1A TUBA1C UBE2L6 UBE2Z UBR5 UBTF UCP2 UFSP1 UNC45A USP54 USP7 VEGFB VGF VPS33B VWA8 WBP11 WDR54 WLS WRAP73 XTBD1 YARS1 YBX2 YWHAZ ZBTB17 ZBTB18 ZBTB38 ZBTB44 ZBTB46 ZFP62 ZGPAT ZIC2 ZIC5 ZNF2 ZNF282 ZNF398 ZNF425 ZNF48 ZNF514 ZNF577 ZNF613 ZNF644 ZNF649 ZNF706 ZNF786 ZNG1F ZNRF3 ZRANB1
Column: media-3.xlsx-6hrs_GSEA-Gene_Symbol

Genes (481): A4GALT AARS1 ABCA1 ACBD4 ACTB ACTG2 ACTN1 ACTR1A ADAMTS8 ADAT1 ADH5 ADNP AFP AHDC1 AKAP5 AKT1 ALMS1 ANAPC15 ANKRD1 ANKRD36 ANKRD39 ANKRD46 ANKRD9 ANKS6 ANP32A AP1G1 AP1S1 APLP2 AQR ARFRP1 ARHGAP42 ARID3B ARL3 ARL8B ASXL1 ATP2B1 ATP5MC1 ATP5PD ATP6V1C1 ATXN1L ATXN7L3 AXIN2 B3GALT1 B3GNT7 B4GALT4 BABAM1 BAG5 BBC3 BCL9L BLOC1S2 BLTP3B BMP7 CALN1 CAMK2N2 CAND1 CANX CASP3 CASP8AP2 CCDC112 CCDC136 CCT7 CD2BP2 CDH1 CDH3 CDK14 CDK5RAP3 CDKAL1 CDR2L CEBPB CEBPZ CECR2 CENPV CEP170B CEP55 CFAP95 CHAF1A CKAP4 CKB CLCN2 CLDN12 CLK3 CLUH CNIH2 CNOT10 CNOT11 COA4 COA8 COG4 COL2A1 CORO1B COX19 COX8A CRIPTO CTBP2 CUEDC2 CWC22 CWF19L1 CXCL1 CXCL3 CXCL5 CXCL6 CXXC5 CYB5A CYB5D1 DAGLA DCLK1 DCTN1 DCTN4 DCTPP1 DDIT4 DDT DDTL DDX19A DDX19B DDX23 DGUOK DNAJB12 DNAL1 DNTTIP2 DPCD DPM1 E2F2 E2F4 ECE2 EDNRB EFR3A EIF4E EIF4G1 ELMO1 ELMO3 EP300 EPB41L1 EPHA2 EPHB4 ERI3 ETAA1 ETFB EXOC7 FABP6 FAHD2B FAM131A FAM168A FAM185A FAR2 FAT3 FBLN1 FBP1 FBXL15 FBXL18 FBXO41 FBXO9 FES FGFR2 FGFR3 FHOD1 FIGNL2 FIS1 FKBP11 FLNC FLT1 FLT4 FOXJ1 FOXL2 FSCN1 FURIN FZD7 GADD45G GAL GALNT12 GCLM GIGYF1 GLDC GNPTAB GPC6 GPR27 GRID2 GRIP1 GRK6 GSTO1 GSTO2 GSTT1 H3-3A HCN4 HDAC1 HDDC3 HES1 HES3 HEXIM2 HK1 HNRNPH1 HOMEZ HPS1 HROB HTR7 ICMT ID3 IER5 IFIT5 IGF2BP1 IL17RA INF2 INPPL1 IPO5 KARS1 KCNG1 KCTD1 KCTD2 KDM4C KHDC1 KIF20B KIF26A KLC1 KLF12 KLF16 L3MBTL2 LAMTOR1 LCK LFNG LIMK2 LIN7B LRIG1 LRRC2 LRRC8B LRTOMT LZTS2 MAML1 MAP2K6 MARCHF5 MARCKSL1 MARK2 MARVELD3 MATCAP1 MBP MDN1 MEPCE METAP1 MFAP5 MGAT1 MNAT1 MOCS3 MRAP2 MRPL43 MRPL48 MRPS5 MTF2 MTFR1 MTHFD1 MTO1 MYB MYOF MYOZ3 NAA38 NAA40 NALF1 NAT9 NCOA1 NCOA2 NDST1 NDUFAF7 NFKB2 NHERF1 NHSL3 NR2F6 NRCAM NRSN2 NSMCE4A NUAK1 NUMA1 NYAP1 OTUB1 P2RX4 PAAF1 PABIR1 PAM PANK1 PAPLN PAPSS2 PCCA PDE6D PDE7A PDLIM1 PEDS1 PGGT1B PHKG2 PHLPP2 PIK3R1 PKNOX1 PLCD3 PLEKHB1 PLEKHG4 PLEKHG4B PLEKHG5 PLOD3 PNMA1 POLL POLR2K POP7 PPFIA3 PPP1R12C PPP1R35 PPP1R9A PRADC1 PRC1 PRDM4 PREX1 PRKD3 PRRC2B PRXL2B PSEN1 PSMD2 PSMD9 PTAR1 PTMA PTP4A3 PTPDC1 PWP1 PXN PYGM QPCT QRSL1 RAB11FIP5 RAB12 RAB17 RAB6A RANBP17 RAP1GAP2 RAP2A RAPGEF1 RARG RASGRP2 RBM22 RBX1 RCCD1 RCOR1 RCOR2 REXO1 RHOF RIMKLB RNF19A RNF220 RPL22 RPL4 RPP30 RPS6KB2 RRP15 RTKN RTN4IP1 RTN4RL2 S100PBP SAE1 SALL1 SAR1B SCYL1 SEC24A SEL1L SEMA4C SEMA6B SERPINB9 SERPINE1 SF1 SF3B3 SFR1 SFXN2 SFXN3 SFXN5 SH3GL1 SIPA1L1 SIRT1 SIVA1 SIX4 SLAIN1 SLC12A9 SLC16A5 SLC1A5 SLC22A23 SLC33A2 SLC38A12 SLC43A1 SLC43A3 SLC4A5 SLC61A1 SLMAP SMAD3 SMARCA4 SMC5 SMIM20 SMIM3 SMUG1 SMYD2 SMYD5 SNAPC5 SNF8 SORBS1 SOX12 SOX21 SPAG1 SPEN SPIN1 SPOCD1 SPP1 SPR SPRY4 SRCAP SRPK2 SRRT ST3GAL2 STAMBP STON2 STRA6 SUPV3L1 TANGO6 TBC1D10B TERF1 TERF2IP TET3 TIMM10 TJAP1 TMEM143 TMEM208 TMEM231 TMEM88 TMUB2 TNFRSF25 TRAF2 TRAM1 TRIB3 TRIM4 TRIM41 TRIM56 TRIM71 TRIM8 TRIP6 TRMT61A TRPM3 TRPM4 TSC22D4 TSHZ3 TSPAN15 TTC9 TTK TUBA1A TUBA1C UBE2L6 UBE2Z UBR5 UBTF UCP2 UFSP1 UNC45A USE1 VGF VPS33B VWA8 WDR54 WRAP73 XTBD1 YARS1 YWHAZ ZBTB18 ZBTB38 ZBTB44 ZBTB46 ZC3H18 ZFP62 ZGPAT ZIC2 ZIC5 ZNF282 ZNF398 ZNF425 ZNF48 ZNF514 ZNF577 ZNF613 ZNF649 ZNF786 ZNF827 ZNG1F ZNRF3 ZRANB1 ZWILCH
Column: media-3.xlsx-12hrs_GSEA-Gene_Symbol

Genes (478): A2ML1 A4GALT AARS1 ABCA1 ACBD4 ACTB ACTR1A ADAMTS8 ADAP1 ADAT1 ADAT3 ADH5 AHDC1 ALG2 ANAPC15 ANKRD36 ANKRD39 ANKRD9 ANKS6 ANP32A AP1S1 APLP2 AQR ARFRP1 ARHGAP11B ARHGAP39 ARHGAP42 ASB6 ASXL1 ATP1A2 ATP5MC1 ATP6V1C1 AXIN2 B3GALT1 B3GNT7 BABAM1 BAG5 BBC3 BCAR3 BCL2L2 BCL2L2-PABPN1 BCL9L BDNF BIN1 BLOC1S2 BMP7 BRAT1 BRMS1 BTAF1 C19orf73 C1orf216 C20orf96 CACNA2D2 CACNG7 CALU CAMK2N2 CAMKK2 CAND1 CANX CASP3 CCDC112 CCDC136 CCDC177 CCDC18 CCNG2 CCZ1 CD2BP2 CDH1 CDH3 CDKAL1 CDKN1C CEBPZ CECR2 CELSR1 CENPV CEP112 CFAP300 CHD1 CHD3 CILK1 CKB CKS2 CLCN2 CLP1 CLUH CNIH2 CNNM3 CNOT10 CNOT11 COA8 COG4 COMMD9 COX19 COX8A CRB2 CRIPTO CTBP2 CTCF CTCFL CUEDC2 CWC22 CWF19L1 CXXC5 CYB5D1 DCLK1 DCTN4 DCTPP1 DDX19A DDX19B DDX23 DNTTIP2 DPCD DPM1 DRAM1 E2F2 E2F4 ECE2 EIF4E EIF4G1 ELMO1 ELMO3 EML1 EP300 EPB41L1 EPHA2 EPHB4 EPS15 ESPL1 ESPN ETAA1 ETFA ETFB EVL EXOC7 EXOSC6 FAHD2B FAM131A FAM174B FAM185A FAR2 FAT3 FBLN1 FBP1 FBXL15 FBXL18 FBXL7 FBXO9 FCSK FES FGFBP3 FGFR2 FGFR3 FHOD1 FIGNL2 FKBP11 FLNB FLNC FLT4 FOXH1 FOXI3 FOXJ1 FSCN1 FURIN FUT8 FZD7 GADD45G GAL GALNT12 GARIN1B GCLM GDPD5 GJC3 GLDC GNPTAB GPATCH2L GPC6 GPHN GPR153 GPRASP2 GRID2 GRIP1 GRK6 GRSF1 GSTO1 GSTO2 H3-3A HDAC1 HDDC3 HERC2 HES1 HES3 HEXIM2 HNRNPH1 HOMEZ HPS1 HRC HTR7 ICMT ID3 IER2 IER5 IGDCC3 IGF2BP1 IGSF8 IL17RA IL34 IPO5 IQCE KCNG1 KCTD1 KCTD6 KDM4C KHDC1 KIF26A KLC1 KLF16 L3MBTL2 LCK LCTL LETM1 LFNG LIN7B LIN7C LMAN2L LRFN4 LRIG1 LRRC2 LZTS1 LZTS2 MAML1 MAN2A2 MAP2K6 MAP3K2 MARCHF5 MARK2 MARK3 MATCAP1 MBNL2 MDFI MED19 METAP1 MGAT1 MICAL2 MNAT1 MOCS3 MRAP2 MRPL43 MRPS5 MTF2 MTHFD1 MTO1 MYB MYOF MYOZ3 NAA38 NAA40 NACC1 NDUFAF7 NDUFV3 NFAT5 NFKB2 NHSL3 NOL11 NRIP3 NRSN2 NTF3 NTMT1 NYAP1 OTUB1 P2RX4 PAM PAPSS2 PARP16 PCCA PDE7A PDLIM1 PDPR PHC1 PIF1 PIK3R1 PKNOX1 PLCD3 PLEKHB1 PLEKHG4 PLEKHG5 PLEKHM2 PLEKHO2 POLL POLR2K PPFIA3 PPP1R12C PPP1R16A PPP1R3C PPP1R9A PRADC1 PRC1 PRDM4 PRKD3 PRRC2B PRRX2 PRXL2B PSD PSMB2 PSMD2 PSMD9 PTMA PTPDC1 PTPN9 PWP1 PWWP2A PXN PYGM QRSL1 RAB11FIP5 RAB17 RAB1B RANBP17 RAP1GAP2 RAP2A RAPGEF1 RARG RASGRP2 RBM22 RBM23 RBM5 RBPMS2 RBX1 RCCD1 RCE1 RCOR1 RCOR2 REXO1 RHOF RIN1 RND1 RNF149 RNF19A RNF216 ROR2 RORB RPL22 RPL4 RPN2 RPP30 RRP15 RTN4IP1 RTN4RL2 S100PBP SAE1 SALL1 SAR1B SCYL1 SEC24A SEC61B SECISBP2 SEL1L SEMA4C SEMA6B SERPINA5 SERPINB1 SERPINE1 SERPING1 SETD3 SF3B3 SH2D3A SIPA1L1 SIRT1 SIRT4 SLAIN1 SLC12A9 SLC29A2 SLC30A5 SLC33A2 SLC43A1 SLC43A3 SLC61A1 SLMAP SMAD3 SMARCA4 SMC5 SMUG1 SMYD2 SMYD5 SNAPC5 SNF8 SOHLH2 SORBS1 SOX12 SOX21 SPRY1 SPRY4 SRC SRPK2 SRRT SRSF5 ST13 ST3GAL2 STON2 STX10 SUFU TANGO6 TBC1D10B TBC1D8 TERF1 TIMM10 TJAP1 TLE3 TMED5 TMEM120B TMEM121B TMEM143 TMEM208 TMEM88 TMX2 TNFRSF10B TNFRSF25 TP53I11 TP73 TRAF2 TRIB3 TRIM4 TRIM41 TRIM52 TRIM71 TRIM8 TRIP6 TRMT1 TRMT61A TRPM3 TRPM4 TSC22D4 TSHZ3 TTC1 TUBA1A TUBA1C UBE2L6 UBE2Z UBR5 USHBP1 VDAC2 VGF VPS33B VRK1 VSIG10L VWA8 WDR4 WIPI1 WLS WRAP73 XRCC3 XTBD1 YAP1 YARS1 YIF1A YWHAZ ZBTB17 ZBTB18 ZBTB44 ZBTB46 ZC3H18 ZDHHC5 ZFP62 ZFP90 ZFYVE21 ZGPAT ZIC2 ZIC5 ZKSCAN1 ZNF2 ZNF48 ZNF514 ZNF644 ZNF706 ZNG1F ZNRF3 ZRANB1 ZWILCH ZYG11B
Column: media-3.xlsx-24hrs_GSEA-Gene_Symbol

Paper: PMC11142193 (part 4 of 5)
